Paper: PMC6039709
Gene lists read by software from the paper's tables and supplementary files (Rummagene). Names were converted to human gene symbols, whatever the organism studied; row order is not kept.

Column: main.nxml--Name
Caption: in multiple diseases [90, 91]. Here, we summarize representative aberrant KDMs in lung cancer (**Table 2**)  Histone demethylases with reported functions in lung cancerKDM1A,LSD1KDM2AKDM3AKDM4AKDM4CKDM4DKDM5AKDM6AJMJD6PAD4
Genes (9): JMJD6, KDM2A, KDM3A, KDM4A, KDM4C, KDM4D, KDM5A, KDM6A, PADI4
